Source: Rummagene, which extracts columns of genes from supplementary tables. Genes are given as human symbols even where the study used another organism, and not in the table's order.

Genes (730): AACS, AARS1, AASDHPPT, AATF, ABCC4, ACAD9, ACAT2, ACBD5, ACE, ACLY, ACO1, ADAM20, ADAMTS17, ADD3, ADGRG6, ADGRL2, ADH6, ADK, AIP, AKR1D1, AKT3, ALDH1A1, ALG11, ALG14, ALG6, ALKBH3, AMIGO2, AMN1, AMPD3, AMY2A, ANK3, ANKH, ANKRD22, ANKRD27, ANKS4B, ANO5, ANPEP, ANXA5, AP1S2, APEX1, APTX, AQP5, ARHGAP15, ARHGAP8, ARHGDIB, ARHGEF7, ARL4C, ARL5B, ARL8B, ARRDC1, ASS1, ATF4, ATG4A, ATL1, ATP13A2, ATP2A3, ATP5MF, ATP6V1B2, ATRIP, AUH, AVPR1A, B3GALT1, B3GAT2, B4GALT7, BASP1, BBS4, BCAS1, BCO1, BLVRA, BMI1, BOLA3, BPNT1, BRINP1, BRIP1, BSDC1, C20orf173, C22orf39, C2CD4A, C2orf76, C4A, CA2, CA4, CACNB4, CAMKK2, CAMKMT, CARMIL1, CASD1, CASZ1, CAV2, CCDC126, CCNA1, CD24, CD82, CDH17, CDH2, CDH4, CDHR1, CDHR5, CDIP1, CDK10, CDK14, CDK5RAP3, CDKL5, CDR2L, CEBPB, CELF2, CEP85L, CETN1, CFTR, CHAC1, CHCHD5, CHGB, CHPT1, CHRM4, CHTF18, CIB2, CIDEC, CITED4, CKB, CLDN1, CLDN10, CLN5, CLP1, CLTRN, CNDP2, CNR1, CNTN1, COA5, COL17A1, COL18A1, COL4A1, COL4A2, COL9A2, COMMD10, COMT, COPS3, COX20, CPPED1, CPQ, CREBL2, CREG1, CRELD2, CSRP1, CTNNA3, CTNNBIP1, CTSA, CTSS, CYB561, CYB5B, CYP3A4, DACH1, DCBLD2, DDX27, DERL3, DHX58, DIO1, DKK2, DKK3, DMD, DNAAF11, DNAJB11, DOLK, DPP4, DPY19L1, DRAM1, DRG1, DSE, DSTYK, DUSP10, EAF2, EDC4, EEF1AKMT1, EEF1B2, EEIG1, EFEMP1, EFNB2, EGFR, EIF2AK2, EIF3E, EIF4EBP2, ELMO1, ELN, ENO1, ENTPD3, ENTPD4, ENTPD6, ERAP1, ERCC4, ERP29, EXOSC3, F2, F2RL2, F3, FABP1, FABP5, FADS2, FAM107A, FAM3D, FARSB, FASLG, FAT3, FBLN1, FBLN7, FBXL18, FBXO22, FBXO25, FBXW5, FBXW7, FDPS, FDXACB1, FECH, FERMT2, FGF13, FGF19, FGF9, FHL2, FHOD1, FLRT2, FMN1, FNDC5, FNIP2, FOXA1, FOXA2, FOXG1, FSHR, FZD6, FZD9, G2E3, GABRB2, GABRE, GADL1, GALNT1, GALNT18, GAPDH, GATA3, GATA4, GATA5, GCG, GCNT4, GDPD1, GDPD5, GEMIN4, GHRH, GJA1, GJB1, GLCCI1, GLI3, GLRX, GMDS, GNAZ, GNE, GPATCH3, GPC1, GPM6A, GPR146, GPRIN2, GPX2, GPX3, GRIA3, GRK5, GRTP1, GSTA3, GTF2E2, GTF3C6, GUSB, HACD2, HAGHL, HARS1, HDAC2, HEATR3, HEMK2, HHEX, HINT1, HNMT, HSP90B1, HSPA5, HSPA9, HSPB9, HSPH1, HTATIP2, HTR7, HYCC1, IBA57, ICA1, ID3, ID4, IDH2, IFI35, IFI6, IFIH1, IFIT5, IFITM5, IGF2BP1, IGFBP3, IL18, IL1RAP, IL1RN, IL6ST, IMMP2L, IMP3, INS, IPPK, IRF7, IRF9, ITM2C, JKAMP, KCNIP4, KCNJ5, KCNMA1, KCTD12, KCTD7, KDELR3, KIAA1191, KIFAP3, KPNB1, KREMEN1, KRR1, KRT13, KRT23, KRT40, KRT7, LAMB2, LDB3, LDHA, LGALS2, LGI1, LMF2, LOC102724197, LPCAT2, LPIN1, LRFN2, LRRC20, LRRC40, LSG1, LSM12, LTAP1, LTBP1, LTO1, LY6E, LYVE1, MAL, MAL2, MANSC1, MAOB, MAPK10, MAPKAPK2, MAPT, MARCKS, MAT2A, MBOAT1, MBOAT2, MCM4, MCU, MDH2, ME1, MEIS1, MEIS2, MEP1A, METTL2B, MGAT3, MGAT4A, MGMT, MGST1, MIA3, MIER3, MKRN2OS, MLLT3, MME, MMP10, MNX1, MOV10, MOXD1, MPST, MRAS, MRPS14, MRPS33, MRPS6, MSRA, MT4, MUSTN1, MX1, MYH10, MYLIP, MYLK, MYO1A, NAA35, NAGA, NANOS1, NAT10, NBN, NCBP2, NCBP3, NEBL, NEDD1, NEIL1, NEK7, NELL2, NEU3, NEURL1, NEUROD1, NFE2L2, NFIA, NFIC, NFKB2, NFKBIZ, NICOL1, NKD1, NLGN3, NMRAL1, NOVA1, NPAS3, NPL, NPM1, NQO1, NR4A3, NRGN, NSMCE1, NSUN2, NT5C1B, NT5C2, NT5C3B, NTPCR, NTS, NUBP2, NUCB2, NUDT16L1, NUP42, ODR4, OGN, OIP5, ONECUT1, OPA3, ORMDL1, OTOP3, P2RX4, PABIR3, PACSIN3, PALMD, PARP1, PCDH11X, PCDH15, PCDH9, PCDHA1, PCGF5, PCYT1A, PDCD4, PDE4D, PDGFRA, PENK, PFDN4, PFKP, PGLYRP2, PGS1, PHF11, PHKA2, PHKG1, PHLDA2, PIGC, PIGM, PLD5, PLOD1, PMAIP1, PMM2, PNO1, POGLUT1, POLDIP3, POLR1C, POLR2E, POMGNT2, PON1, POR, PPDPFL, PPIL1, PPM1D, PPP1R15B, PPWD1, PRAP1, PRDM1, PRDM16, PRDX3, PRDX6, PRELID3A, PRIMA1, PRPF38A, PRRG1, PRSS23, PRXL2A, PSMC1, PSMC2, PSPH, PTAR1, PTN, PTPRC, PTPRG, PTPRO, PTPRR, PTPRU, PTX3, PUS7, PUSL1, PWP1, PWWP3B, PXDC1, PYROXD1, RAB43, RALY, RAP1A, RARRES2, RASD1, RASGRP3, RASSF6, RBM24, RBM38, RBM48, RBMS3, RBP2, RDX, RGL1, RGS3, RGS5, RHOBTB1, RHOC, RIF1, RNF213, ROBO1, RPA3, RPAP3, RPL10A, RPL12, RPL21, RPL22L1, RPL27A, RPL3, RPL31, RPL37A, RPL39L, RPN2, RPS13, RPS15A, RPS16, RPS29, RPSA2, RRP7A, RSAD2, RSU1, RTN1, RTRAF, S100B, SAMHD1, SARAF, SARNP, SARS1, SCAP, SCARB1, SCNN1A, SCT, SCYL3, SEC61B, SELENOK, SEMA3D, SEMA6A, SEPTIN11, SERINC2, SETDB2, SF3B5, SGCB, SGCE, SGTB, SH2D6, SH3GL2, SH3PXD2A, SHISA5, SHISAL1, SIKE1, SIM1, SIRAL1, SIRT1, SLBP, SLC10A2, SLC15A1, SLC16A10, SLC16A7, SLC18B1, SLC1A4, SLC22A15, SLC22A16, SLC25A37, SLC25A48, SLC25A6, SLC26A3, SLC26A5, SLC26A6, SLC26A9, SLC34A2, SLC35F3, SLC38A4, SLC47A1, SLC66A1, SLC6A9, SLC7A11, SLC7A2, SLC7A5, SLC7A9, SLC9A2, SLC9A3, SLCO2A1, SLCO3A1, SLCO4A1, SLITRK1, SLITRK2, SMARCB1, SMCO4, SMYD1, SMYD3, SNRK, SNRPN, SNX10, SOBP, SOCS1, SORCS2, SORD, SORL1, SPON1, SPOUT1, SPP2, SPR, SRPRB, SSBP2, SSX2IP, ST3GAL1, STARD3, STARD3NL, STAT1, STING1, STK17A, STK38L, STMN2, STOX2, STXBP5, STXBP6, SUCNR1, SUGP2, SYT4, TANGO2, TAP1, TAP2, TAPBP, TCEANC2, TCF7L2, TENM2, TF, TFF3, TFRC, TGM4, THRB, TIPE3, TIRAP, TLE1, TLR3, TMC7, TMCC3, TMEM132B, TMEM200A, TMEM252, TMIGD1, TMX2, TNFSF10, TOLLIP, TOMM20, TPRKB, TRABD2B, TRAFD1, TRAP1, TRAPPC2, TRIM2, TRIM55, TRIP13, TRMU, TRPA1, TRPC3, TRPM3, TSHZ2, TSPAN15, TSPAN18, TSR3, TSTD2, TTC7B, TTLL1, TTR, TUBA1A, TWF1, TXNDC12, TXNDC17, TXNDC5, TXNL4A, UBXN7, UCHL5, UCN3, UGGT2, UNC45A, UNC5C, UQCC5, URM1, USP18, USP28, USPL1, VAC14, VDAC1, VIPAS39, VMA21, VPS37C, VTN, WDCP, WDR24, WDR3, WDR4, WDR77, WWOX, XYLT1, YEATS4, ZC3HAV1, ZCCHC9, ZDHHC3, ZDHHC8, ZFYVE19, ZMPSTE24, ZMYND11, ZNF385D, ZP4, ZZEF1
Column: 41598_2025_95721_MOESM2_ESM.xlsx-Suppl_Table_15-Unnamed_6

Paper: PMC11965369 (part 3 of 3)
